Source: Rummagene, which extracts columns of genes from supplementary tables. Genes are given as human symbols even where the study used another organism, and not in the table's order.

Genes (20): KRT1 KRT10 KRT14 KRT15 KRT16 KRT17 KRT18 KRT19 KRT20 KRT23 KRT24 KRT25 KRT26 KRT27 KRT3 KRT31 KRT4 KRT5 KRT7 KRT9
Column: 41598_2025_Article_21254.nxml-Table_1-Sample; 41598_2025_21254_MOESM6_ESM.docx-0-ID

Genes (15): AKT3 BCL2 CHI3L1 COL1A2 COL3A1 GNB4 ICOS LOX LUM NEGR1 RGS4 TAC1 TGFB1 TLR4 TRPV4
Column: 41598_2025_21254_MOESM4_ESM.docx-0-Gene_name

Paper: PMC12552476
